Paper: PMC9267600
Gene lists read by software from the paper's tables and supplementary files (Rummagene). Names were converted to human gene symbols, whatever the organism studied; row order is not kept.

Column: ijms-23-07444.nxml--Abbreviation
Caption: specimens were incubated with primary antibodies (the applied primary antibodies can be found in **Table 2**)  Tissue heterogeneity of several metabolic markers. Primary antibody panel/list of the primary antibodies used for immunohistochemistry and WesTM analysesIHCACCACSS2ASCT2ATPbCPT1ACOX4FASNGLUT1GLSHK2LDHALDHBp-4EBP1PFKPp-ACCp-S6p-Ser473-Aktp-mTORPKM2
Genes (11): ACSS2, CPT1A, FASN, GLS, HK2, LDHA, LDHB, PFKP, PKM, SLC1A5, SLC2A1
